Paper: PMC5479390
Source: Rummagene, which extracts columns of genes from supplementary tables. Genes are given as human symbols even where the study used another organism, and not in the table's order.

Column: 1414-431X-bjmbr-1414-431X20176104.nxml--MMP_molecule_s
Caption: (39). The roles of MMPs in ovarian cancer published since 2010 are summarized in **Table 1**  An overview of studies on the roles of matrix metalloproteinases (MMPs) in ovarian cancer published since 2010MMP-2 and MMP-9MMP-14MMP-2MMP-12MMP-9MMP-7 and MMP-10MMP-7MMP-9 and MMP-13MMP-1
Genes (5): MMP12, MMP14, MMP2, MMP7, MMP9
